Paper: PMC11909252
Gene lists read by software from the paper's tables and supplementary files (Rummagene). Names were converted to human gene symbols, whatever the organism studied; row order is not kept.

Column: 41598_2025_92153_MOESM1_ESM.xlsx-Table_S1-Unnamed_1
Genes (72): ADA, ARTN, AXIN1, CCL11, CCL13, CCL19, CCL2, CCL20, CCL23, CCL25, CCL28, CCL4, CCL7, CCL8, CD244, CD274, CD40, CD5, CD6, CDCP1, CSF1, CST5, CX3CL1, CXCL1, CXCL10, CXCL11, CXCL5, CXCL6, CXCL9, DNER, FGF19, GDNF, HGF, IFNG, IL10, IL10RA, IL10RB, IL12B, IL13, IL17A, IL17C, IL18, IL2, IL20RA, IL22RA1, IL2RB, IL4, IL5, IL6, IL7, KITLG, LIF, LIFR, LTA, MMP10, NGF, NRTN, NTF3, OSM, S100A12, SIRT2, SLAMF1, SULT1A1, TGFA, TNF, TNFRSF11B, TNFRSF9, TNFSF10, TNFSF11, TNFSF12, TNFSF14, TSLP

Column: 41598_2025_92153_MOESM1_ESM.xlsx-Table_S3-Unnamed_1
Genes (71): ADA, ARTN, AXIN1, CCL11, CCL13, CCL19, CCL2, CCL20, CCL23, CCL25, CCL28, CCL4, CCL7, CCL8, CD244, CD274, CD40, CD5, CD6, CDCP1, CSF1, CST5, CX3CL1, CXCL1, CXCL10, CXCL11, CXCL5, CXCL6, CXCL9, DNER, FGF19, HGF, IFNG, IL10, IL10RA, IL10RB, IL12B, IL13, IL17A, IL17C, IL18, IL2, IL20RA, IL22RA1, IL2RB, IL4, IL5, IL6, IL7, KITLG, LIF, LIFR, LTA, MMP10, NGF, NRTN, NTF3, OSM, S100A12, SIRT2, SLAMF1, SULT1A1, TGFA, TNF, TNFRSF11B, TNFRSF9, TNFSF10, TNFSF11, TNFSF12, TNFSF14, TSLP

Column: 41598_2025_92153_MOESM1_ESM.xlsx-Table_S4-Unnamed_1; 41598_2025_92153_MOESM1_ESM.xlsx-Table_S5-Result_of_the_Cochran_s_Q_test_and_the_MR-Egger_intercept_testin_the_reverse_MR_analysis; 41598_2025_92153_MOESM1_ESM.xlsx-Table_S6-Unnamed_1; 41598_2025_92153_MOESM1_ESM.xlsx-Table_S7-Unnamed_1
Genes (5): CD274, CD5, FGF19, LIF, TNF
